Paper: PMC5986074
Source: Rummagene, which extracts columns of genes from supplementary tables. Genes are given as human symbols even where the study used another organism, and not in the table's order.

Column: v1.xml-Table_1-Protein
Genes (5): VAMP2 SNAP23 VAMP8 SNAP25 VAMP7
